Paper: PMC7441007
Source: Rummagene, which extracts columns of genes from supplementary tables. Genes are given as human symbols even where the study used another organism, and not in the table's order.

Column: 41388_2020_1384_MOESM1_ESM.docx-0-Supplementary_Table_1_The_correlation_between_karyopherins_and_PRKDC_before_and_after_chemotherapy; 41388_2020_1384_MOESM1_ESM.docx-0-Supplementary_Table_1_The_correlation_between_karyopherins_and_PRKDC_before_and_after_chemotherapy_4
Caption: the correlation between karyopherins and PRKDC was increased after chemotherapy. The results showed that **1**  Supplementary Material
Genes (20): IPO7 XPO1 CSE1L XPO5 TNPO2 IPO9 KPNA2 KPNB1 XPOT IPO8 XPO7 KPNA5 TNPO3 TNPO1 KPNA6 IPO5 IPO11 IPO4 IPO13 XPO6
